Paper: PMC7801379
Source: Rummagene, which extracts columns of genes from supplementary tables. Genes are given as human symbols even where the study used another organism, and not in the table's order.

Column: 41467_2020_20400_MOESM6_ESM.xlsx-G7_CapC_SupplementaryTable-Geneid
Caption: adjusted p-value < 0.05, paired Mann–Whitney test; adjusted P-values are given in Supplementary Data **3**  Supplementary Data 3
Genes (61): MTCH1, GADD45A, JMJD1C, TAPT1, CD109, SKI, PBX3, HIVEP2, BTK, ARID1B, CDK6, ADAM10, FOS, SUPT3H, TGFBR2, LIPC, OGT, MEIS1, HMGA2, RUNX1, STIM2, ELL2, EGLN1, FLT3, PROM1, MYC, ASAP2, MED13, EP300, MBNL1, PXDN, INTS3, EZH2, ERG, RAD18, BRD4, GNAI1, INPP5B, FOXO3, ZNRF1, LMO4, MEF2C, SMYD2, PARP1, PTMA, BCL11A, BCL2, BAZ2B, MYB, SPI1, AKT3, FLI1, GNAQ, TEAD4, TRAM2, ASH2L, JUN, MSL3, VCAN, SUZ12, POFUT3

Column: 41467_2020_20400_MOESM6_ESM.xlsx-G7_CapC_SupplementaryTable-Capture_probe
Caption: adjusted p-value < 0.05, paired Mann–Whitney test; adjusted P-values are given in Supplementary Data **3**  Supplementary Data 3
Genes (39): EGLN1, MYC, GNAI1, MSL3, SKI, BTK, PXDN, CD109, MEIS1, RAD18, INPP5B, TEAD4, SPI1, ERG, GADD45A, LIPC, STIM2, AKT3, BCL2, ELL2, PBX3, HMGA2, FOS, ZNRF1, MYB, TRAM2, BRD4, ASAP2, VCAN, GNAQ, TGFBR2, ADAM10, MTCH1, HIVEP2, BCL11A, FLI1, FOXO3, PARP1, JUN

Column: 41467_2020_20400_MOESM8_ESM.xlsx-Figure_1b-Pearson_correlation_coefficients
Genes (8): RAD21, BRD4, MED12, BRD2, MED26, CTCF, MED1, BRD3

Column: 41467_2020_20400_MOESM8_ESM.xlsx-Figure_3f-Capture-C_analysis
Genes (19): MEIS1, MBNL1, LMO4, MYC, SKI, OGT, SPI1, TAPT1, PTMA, PROM1, LIPC, CDK6, BCL2, ARID1B, SMYD2, FLT3, HIVEP2, ERG, MEF2C

Column: 41467_2020_20400_MOESM8_ESM.xlsx-Figure_3f-Unnamed_4
Genes (13): FOS, MBNL1, JMJD1C, BAZ2B, TAPT1, MYB, BCL2, MEF2C, ARID1B, PROM1, OGT, SUPT3H, FLT3

Column: 41467_2020_20400_MOESM8_ESM.xlsx-Figure_3f-Unnamed_8
Genes (20): EP300, JMJD1C, CDK6, HMGA2, TRAM2, PROM1, RUNX1, GNAQ, SPI1, MEF2C, FOS, MEIS1, TAPT1, TGFBR2, MYC, HIVEP2, STIM2, MBNL1, GNAI1, ARID1B

Column: 41467_2020_20400_MOESM8_ESM.xlsx-Supplementary_Figure_2f-qRT-PCR
Genes (9): CDK6, BCL11A, ARID1B, MYC, JMJD1C, SPI1, BCL2, MBNL1, FLT3

Column: 41467_2020_20400_MOESM8_ESM.xlsx-Supplementary_Figure_3b-Nascent_RNA-seq
Genes (12): LMO4, FLT3, BCL11A, ARID1B, MSL3, MYC, MEF2C, JMJD1C, SPI1, MBNL1, BCL2, CDK6
